Source: Rummagene, which extracts columns of genes from supplementary tables. Genes are given as human symbols even where the study used another organism, and not in the table's order.

Genes (5): CDH1 CTNNA1 CTNNB1 SNAI1 TWIST1
Column: v1.xml-Table_2C-Gene_Symbol

Paper: PMC4349355
